Paper: PMC7757829
Source: Rummagene, which extracts columns of genes from supplementary tables. Genes are given as human symbols even where the study used another organism, and not in the table's order.

Column: KCHL_14_1824957.nxml--Target_gene_symbol
Caption: was used as the negative control. All of the siRNA sequences are listed in **Table 1**  All of the siRNA sequences used in this studyUBR1UBR2UBR3UBR4UBR5UBR6UBR7Negative control
Genes (7): FBXO11 UBR1 UBR2 UBR3 UBR4 UBR5 UBR7
